Paper: PMC8088646 (part 2 of 2)
Source: Rummagene, which extracts columns of genes from supplementary tables. Genes are given as human symbols even where the study used another organism, and not in the table's order.

Column: 13148_2021_1081_MOESM1_ESM.xlsx-ST13-Unnamed_1
Caption: the proportional WCCs of each sample, and the results were included as Additional file **1**  Additional file 1. Supplementary Tables
Genes (195): ACAD8, ADAMTS1, ADAMTS14, ADAP1, ADCY2, ADCY9, ADGRG1, AGO2, AKNA, AMOTL1, AOC2, ARHGEF10, ARHGEF10L, ARRDC2, ASXL2, ATG5, ATP11A, BABAM2, BATF, BCAP29, BICRA, BSN, BTLA, CCDC33, CD247, CD5, CFAP92, CHD2, CLEC16A, CLMP, COPG1, CORO7-PAM16, CPLX2, CRISPLD2, CSK, CWF19L1, CYTH1, DCTN2, DENND2D, DHX16, DIP2C, DNAI2, DNTT, DSTN, DTX3, EIF4G3, FAH, FAM53B, FDX1, FGD3, FLYWCH1, FOXK1, FZR1, GARRE1, GFI1, GLI2, GNA13, GNG7, GPR171, HADH, HDAC4, HECA, HIPK4, HM13, HSD11B1, IL23A, INA, INHBE, INPP4A, IQCN, IRAK3, IRF8, ITGAL, ITGB2, ITPKB, JAZF1, KCNJ10, KIAA1671, KIF17, KLF12, LBH, LCK, LDLRAD4, LIME1, LRBA, LRRC57, LRRC72, LY9, LZTFL1, MAN1C1, MAPK8IP3, MED24, MOB3B, MS4A1, MS4A3, MTHFD1L, MTURN, MYB, MYO1C, NACC2, NCK2, NDUFA11, NEBL, NEMF, NFATC1, NFATC2, NPC1, NR1H4, NUP155, PALD1, PALLD, PBX1, PCBP4, PDE6A, PDE8B, PFKFB2, PIK3CG, PIM1, PIP5K1C, PITPNM2, PLD3, POR, PRKCB, PROM1, PSCA, PSMB8, PTPRCAP, PTPRO, RBMS1, RIPOR2, RNF43, ROCK2, RPTOR, RUNX1, RUNX3, S100A5, SART1, SCML4, SEMA3F, SEPTIN9, SETBP1, SH2D3C, SH3PXD2A, SLA2, SLC22A15, SLC51A, SLC5A4, SPIDR, SPIRE1, SPMIP4, SREBF2, SRPK1, ST18, STAG3, STC2, SYT2, TAP1, TC2N, TCF3, TEAD1, THEMIS, TIMP2, TLE3, TMEM109, TMEM123, TMEM217, TMEM88, TMIGD3, TNFSF12, TNIP3, TNS1, TPST1, TRABD, TRIM62, TRIM67, TRPC4AP, TVP23C-CDRT4, UAP1, UBAC2, USP34, UTRN, VANGL1, VPREB1, VPS13D, VPS37C, WDR88, YARS1, YEATS2, ZBTB2, ZC3HC1, ZDHHC3, ZFP36L1, ZHX2, ZNF710, ZNF843

Column: 13148_2021_1081_MOESM1_ESM.xlsx-ST17-Unnamed_1
Caption: the proportional WCCs of each sample, and the results were included as Additional file **1**  Additional file 1. Supplementary Tables
Genes (8): CUX1, HDAC4, ITGAL, LY9, PBX1, PIM1, RUNX3, SEPTIN9

Column: 13148_2021_1081_MOESM1_ESM.xlsx-ST20-Unnamed_1
Caption: the proportional WCCs of each sample, and the results were included as Additional file **1**  Additional file 1. Supplementary Tables
Genes (668): AATF, ABCC4, ABTB2, ACSS2, ACTN1, ADAM19, ADAMTS1, ADAMTS6, ADGB, ADGRF5, ADGRV1, ADM5, ADTRP, AGBL4, AGMO, AGPAT4, AGTR1, AIM2, AKAP13, AKR1A1, AKR1D1, AMPH, ANKRD11, ANKRD12, ANKRD13A, ANKRD6, ANKRD62, ANXA11, APBB1IP, ARB2A, ARGLU1, ARHGAP25, ARHGAP32, ARHGEF38, ARID5B, ARMC2, ARMH3, ASB8, ASIC2, ASRGL1, ATAD1, ATF7IP, ATG14, ATG5, ATIC, ATP6V0A1, ATP8A1, ATXN1, ATXN7, AUTS2, BAALC, BATF, BCAR3, BCAS1, BCL11A, BCL2, BDKRB1, BHLHE40, BRD1, BRIP1, BTBD9, C19orf38, C1orf21, C8orf34, CACNA1D, CADM3, CALD1, CALN1, CAMK4, CARD11, CASP6, CASP7, CATSPERE, CBLB, CCDC191, CCDC42, CCDC7, CCL5, CCR6, CCR8, CD180, CD44, CD58, CD6, CD81, CD96, CDC40, CDH10, CDK14, CDKAL1, CEP135, CFAP210, CFAP299, CFAP57, CHAMP1, CHD6, CLCA4, CLMN, CLNK, CLRN1, CMKLR1, CMTM7, CNOT9, CNP, CNST, CNTNAP2, CNTNAP5, COL21A1, COL6A5, COL8A1, COLQ, COP1, CORO1A, CP, CPA3, CPB1, CPN1, CPNE4, CPT1A, CREM, CSAD, CSMD2, CSNK1G3, CTCF, CTTNBP2, CUBN, CWC27, CX3CR1, CYFIP2, CYTH1, CYTIP, DAB1, DAD1, DAPK1, DAPL1, DCN, DCTN2, DDX60L, DENND5B, DEPDC4, DGKA, DGKB, DGKD, DGKI, DHTKD1, DIAPH3, DIP2C, DIPK1A, DLG2, DNAH10, DNAH17, DNAH6, DNAH7, DNAI2, DNER, DOCK4, DPP4, DRC11, DTHD1, EBF1, EBPL, ECI1, EIF3J, ELAVL1, ELMO1, ELOVL2, ELOVL5, EMB, EPG5, EPS15L1, ERG, ERN1, ERP44, EXOC2, EXOC4, EYA3, EYS, F13B, FAM194C, FAM47E, FAM53B, FARS2, FBRSL1, FBXO32, FBXO34, FBXO36, FCRL1, FCRL3, FCRL4, FEV, FGA, FILIP1L, FKBP5, FMN1, FMNL2, FMO1, FNBP1, FOXP1, FPR2, FPR3, FRMD4B, FSIP1, FSTL1, FUT8, FYN, GALK2, GALNT13, GALNT2, GCNT2, GFOD1, GLB1, GNG2, GNPTAB, GPATCH2, GPBP1, GPR171, GPR176, GPRIN3, GRB10, GUCY2C, GZMB, HACE1, HAVCR1, HAVCR2, HERC1, HIF1A, HIVEP1, HIVEP2, HK3, HKDC1, HMG20A, HOMER2, HPGDS, HPS5, HSD17B6, HSF2BP, IFNG, IFTAP, IKZF1, IKZF3, IL1R2, IL23A, IL23R, IL5, ILRUN, IMMP2L, INHBE, IPCEF1, IQCN, IQGAP3, IRAK3, ITGA2B, ITGA9, ITPRID2, JADE2, KANK1, KCNE4, KCNJ6, KCNQ5, KDM2B, KIF13B, KIF17, KIF21A, KIF2A, KIRREL3, KLF12, KLRD1, KRTAP1-5, KSR1, KSR2, L3MBTL3, L3MBTL4, LAMC1, LARS1, LDLRAD3, LILRB1, LIM2, LIMS1, LIN9, LIPH, LMNA, LMO7, LPIN2, LPP, LRMDA, LRP5, LRRK1, LRRTM3, LSP1, LTA, LTBR, LZTFL1, MACF1, MACROD2, MALT1, MAN1A1, MAP2K5, MAP4K5, MAPK8IP3, MARCHF3, MARF1, MBD2, MBNL2, MCOLN2, MCPH1, MCTP1, ME3, MECOM, MED26, MEIS1, MEOX1, MET, METTL24, METTL8, MEX3C, MFAP3L, MFAP5, MIDEAS, MKLN1, MLIP, MLLT1, MME, MMP20, MOGAT1, MRPS31, MS4A1, MSI2, MTHFD1L, MTRR, MTURN, MUC4, MYL12A, MYLK, MYO1B, MYO1D, MYO6, MYO9A, MYOCD, N4BP2, NANOS2, NARS2, NAV2, NCALD, NCAPH, NCK2, NEBL, NEDD9, NEK10, NELFCD, NFATC2, NFIA, NFIX, NFKB1, NHEJ1, NIBAN1, NIPAL3, NMBR, NMNAT3, NMT2, NMU, NOD1, NOS1AP, NPAS3, NR1H4, NREP, NUP153, NXPE2, OPA3, OR10J1, OR11H6, OR13J1, OR1E2, OR2T3, OR2T33, OR6K2, OSBPL10, OTOGL, OTOL1, PALM2AKAP2, PAPSS2, PARD3, PARD6G, PATL2, PAWR, PCDH9, PCID2, PCYT1A, PDE4D, PDE8B, PDGFD, PDIA3, PEG10, PHACTR1, PHF20, PHLPP1, PIEZO2, PIK3AP1, PIK3C2G, PIK3C3, PIK3R5, PITPNM2, PKD1L1, PKIG, PLA2G4A, PLCB1, PLCL2, PLCXD2, PLCZ1, PLEKHA1, PLEKHA6, PLEKHG1, PLEKHG5, PLTP, PLXDC2, PLXNC1, PNOC, POU2AF1, POU2F1, PPM1G, PPM1H, PPP1R16B, PPP1R1C, PPP2R5C, PPP3CC, PPP4R1, PRDM1, PRELID2, PRF1, PRKCA, PRKCB, PRKCH, PRR5L, PRRC2B, PRRX1, PTCRA, PTGIS, PTP4A1, PTP4A2, PTPRC, PTPRR, PTPRS, PYHIN1, QTMAN, R3HCC1L, RAB11FIP1, RAB11FIP5, RAB8B, RABGAP1L, RAD51B, RALGAPA2, RANBP17, RAP1A, RAPGEF1, RAPGEF4, RASAL2, RBM39, RBMS1, RBPJ, RCAN2, RCAN3, RCSD1, RECK, RGS6, RHBDD1, RHOH, RIN2, RIN3, RIPOR2, RNF19A, RNF4, RNF43, RORA, RPH3A, RPS6KA5, RPTOR, RRAS2, RSBN1, RTCB, RTF1, RUNX3, SAMD12, SART1, SBF2, SCAF11, SCARB1, SCN1A, SEC31A, SEMA3D, SEMA4A, SEMA4B, SENP7, SEPTIN11, SERINC5, SERPINB7, SETBP1, SETD3, SGCG, SGMS1, SGMS2, SGPP1, SGPP2, SGSM2, SH2B3, SH3GLB1, SHISA5, SHROOM3, SIPA1L2, SIPA1L3, SLA2, SLAIN1, SLAMF7, SLAMF9, SLC22A13, SLC22A15, SLC22A3, SLC25A26, SLC25A32, SLC26A4, SLC26A8, SLC35F1, SLC41A3, SLC44A1, SLC52A3, SLC6A9, SLC9A2, SLC9A9, SLCO3A1, SLFN12L, SLIT3, SMAD1, SMAD3, SMCHD1, SMG6, SMIM11, SMURF1, SNTB1, SNX11, SNX24, SNX27, SOCS2, SORBS2, SOX13, SOX6, SP110, SP140, SPECC1, SPEN, SPIDR, SRC, SRGAP2, SSH2, ST18, ST3GAL2, STAC, STARD10, STARD13, STC2, STEAP1B, STK17A, STK40, STXBP6, SUGCT, SV2B, SV2C, SYT1, SYT16, SYTL3, TAGAP, TASOR, TBC1D19, TBC1D4, TBCA, TCF4, TENM3, TENM4, THBS1, THEMIS, THSD4, TIAM2, TIFA, TIGIT, TJP2, TLN2, TMC2, TMED10, TMEM108, TMEM123, TMEM161B, TMEM217, TMEM8B, TMPRSS15, TMTC1, TNFAIP8, TNFRSF17, TNFSF10, TNIK, TNIP1, TNIP3, TNS3, TPCN1, TPH2, TPM4, TRAF1, TRAF3IP3, TRHDE, TRIM2, TRIM34, TRIM55, TRIM62, TRIM69, TRIO, TTC19, TTC39C, TUBG2, TVP23C-CDRT4, TXNDC11, TXNRD3, TYROBP, UBAC2, UBASH3B, UBE2D2, UBE2E2, UBE2V2, UGT8, UPF1, UPF3A, UQCC1, USP28, USP34, USP38, UTRN, UVRAG, UXS1, VOPP1, VPREB1, VPS13C, VPS26B, VRK2, VRK3, VSIR, VSTM4, VWCE, WBP2NL, WDFY2, WDR72, WEE1, WHR1, WWOX, WWTR1, XKR6, XPO6, XRN2, YPEL5, ZBTB20, ZC3H12D, ZCCHC7, ZDHHC14, ZFP64, ZFPM2, ZNF292, ZNF341, ZNF366, ZNF407, ZNF791, ZNF804A, ZNF843, ZNRF3, ZPBP2

Column: 13148_2021_1081_MOESM1_ESM.xlsx-ST21-Unnamed_1
Caption: the proportional WCCs of each sample, and the results were included as Additional file **1**  Additional file 1. Supplementary Tables
Genes (70): ADAMTS1, ARID5B, BATF, BCL11A, BHLHE40, C8orf34, COL8A1, CREM, CYFIP2, DCN, DCTN2, DGKB, DNAH17, ECI1, EMB, FEV, FKBP5, FMO1, FPR2, FSIP1, GNPTAB, GPR171, HIVEP1, IL23A, INHBE, IQCN, KIF17, KLF12, MAN1A1, MAPK8IP3, MIDEAS, MS4A1, MTHFD1L, MTURN, MYO1D, NEBL, NFIX, NHEJ1, NR1H4, PCDH9, PCYT1A, PDE8B, PLCXD2, PLEKHG5, PRRC2B, RAB11FIP5, RBMS1, RNF43, SART1, SETBP1, SLA2, SLC22A15, SLC25A26, SMAD1, SOX6, SPIDR, SRC, ST3GAL2, STC2, TENM4, THEMIS, TMEM123, TMEM217, TRIM62, TVP23C-CDRT4, UPF3A, UTRN, UVRAG, VSIR, ZNF843

Column: 13148_2021_1081_MOESM1_ESM.xlsx-ST29-Unnamed_1
Caption: the proportional WCCs of each sample, and the results were included as Additional file **1**  Additional file 1. Supplementary Tables
Genes (594): ABCA9, ACAD8, ACOT1, ACVRL1, ADAD2, ADAM10, ADAM30, ADAMTS1, ADAMTS14, ADAP1, ADCY10, ADCY2, ADCY9, ADGRG1, ADGRG3, ADISSP, AFG1L, AGO2, AK5, AKNA, ALDH4A1, ALG9, ALOX12B, AMOTL1, AMPD3, ANKFY1, ANKRD11, ANKRD33B, ANKRD55, ANO7, ANTKMT, AOC2, APP, ARHGEF10, ARHGEF10L, ARHGEF28, ARHGEF3, ARID3A, ARMH3, ARRDC5, ARSB, ASH2L, ASXL2, ATG5, ATP11A, ATP1A1, ATP2C1, AZU1, B2M, B4GALT5, BABAM2, BAIAP2, BATF, BAZ2B, BCAP29, BCL11A, BCL2, BDH1, BICRA, BLM, BRF1, BSN, BTLA, C3orf22, C8orf34, CACNA2D2, CADM1, CALD1, CALR, CAMK2G, CAMKK2, CAMSAP1, CBS, CCBE1, CCDC93, CD247, CD320, CD44, CD5, CD59, CD81, CD96, CDC42SE1, CDC50A, CDK11B, CDKN1A, CEBPE, CEMIP, CEP350, CERS6, CFAP92, CHCHD6, CHD2, CHIC2, CHP1, CHPT1, CHST11, CHSY1, CLEC16A, CLEC7A, CLMP, CMIP, COL12A1, COL17A1, COPG1, CPA1, CREM, CRISPLD2, CRYAA, CRYBG3, CRYL1, CS, CSF3R, CSK, CSPP1, CSTA, CTBP2, CTDSPL, CTNNB1, CTNNBL1, CTSG, CUL1, CUX1, CWF19L1, CXXC5, CYFIP1, CYTH1, DAND5, DAZAP1, DCDC2C, DCP1A, DCPS, DCTN2, DENND10, DENND3, DHX16, DIABLO, DIP2C, DISP1, DLEU7, DMKN, DNAH17, DNAI2, DNTT, DOCK2, DOK1, DPH5, DSE, DSTN, DSTYK, DTX3, ECI1, EGR3, EHD1, EHD3, EHMT1, EIF3H, EIF4G3, ELANE, ELL2, ELMO3, EML4, ENPP3, ERG, ERICH1, ESM1, ETNK1, ETS1, ETV6, EXOC4, F12, FABP5, FAH, FAM117A, FAM120B, FAM168A, FAM178B, FAM193B, FAM53B, FBXL17, FBXO11, FCAR, FCER1G, FCGR2A, FCHSD2, FGD3, FHIT, FKBP5, FKRP, FLYWCH1, FNIP1, FOXK1, FOXN3, FPR2, FSIP1, FYB1, FYN, FZR1, GAB2, GARRE1, GDPD3, GLRX2, GLYCTK, GMDS, GMEB2, GNA12, GNA13, GNAO1, GPR171, GPR183, GPR19, GPR68, GRAMD1B, GRB10, GRK2, GRK5, GTF2IRD1, HADH, HCAR3, HCLS1, HDAC4, HECA, HECTD2, HELZ, HIVEP2, HK2, HMGCR, HPS4, HRH4, HSD11B1, HSPA4L, HTRA4, IFNGR2, IGF1R, IL17RA, IL18R1, IL1R1, IL22RA2, IL23A, INA, INHBE, INPP4A, INTS3, IQCE, IQCN, IRAK3, IRF8, ITGAL, ITGB2, ITSN1, JAK3, JAZF1, KANSL3, KCNAB1, KCNE1, KCNJ10, KCNT2, KIAA0040, KIAA1671, KIF13A, KIF17, KIF20A, KIF21B, KLF12, KLF7, KLHL6, KMT2E, LCK, LDLRAD4, LGALS12, LGALS4, LGR5, LHFPL2, LIME1, LMTK2, LPP, LRP2, LRRC41, LRRC57, LRRC71, LRRC72, LRRFIP1, LSP1, LTA, LTBP1, LY9, LYPD4, LYSET, LYST, LZTFL1, MAD1L1, MAEA, MAN1A1, MAN1C1, MAP3K20, MAP3K5, MAP7, MAPK8IP3, MCF2L2, MCM2, MDC1, MED24, MEP1A, MERTK, MFSD12, MGRN1, MIA2, MIDEAS, MME, MOGAT1, MOV10L1, MPZL1, MRPS7, MS4A1, MS4A3, MTHFD1L, MTURN, MYB, MYO18A, MYO1C, MYO1D, MYO3B, MYO5A, MYO9B, NACC2, NADSYN1, NARF, NBAS, NCEH1, NCK2, NCOR2, NDUFA11, NEBL, NEMF, NFIC, NFIX, NIBAN1, NINJ2, NLRC4, NOTCH4, NPC1, NR1H4, NR5A2, NUDT5, NUP155, OR4N5, OSBPL5, OSCP1, PALLD, PBX1, PDCD4, PDE6A, PDE8B, PFKFB2, PHLPP1, PIGU, PIGY, PIK3CG, PIM1, PIP5K1C, PITPNM2, PLBD2, PLCB1, PLCXD2, PLD1, PLD3, PLEKHM1, PLIN4, PNKD, POR, PPA2, PPARG, PPM1H, PPP1R12B, PPP1R1B, PPP1R2, PPP2R5C, PPP3CA, PRDM1, PRKCB, PRKCZ, PRKN, PRX, PSAP, PSCA, PTPRCAP, PTPRM, PTPRO, QDPR, RAB11FIP3, RAB2A, RAB5IF, RABGEF1, RAD50, RAP1GAP2, RAPGEF6, RAPSN, RARA, RASA3, RASGRP4, RASSF5, RBM33, RBMS1, RBMS3, RBSN, RCBTB2, RCOR1, RCSD1, REL, RGL3, RIN3, RIPOR2, RIPOR3, RNASE10, RNF103, RNF144A, RNF166, RNF43, RNH1, ROCK2, RORA, RPN1, RPTOR, RREB1, RTN4, RTP5, RUNX1, RUNX3, RUVBL1, RWDD4, RXRA, S100A5, SART1, SCCPDH, SCML4, SDCCAG8, SEC14L2, SEC22A, SEC23B, SEMA3F, SEMA4B, SEMA4D, SENP1, SEPTIN9, SERGEF, SETBP1, SH2D3C, SH3BP5, SH3PXD2A, SIRPB1, SLA2, SLAMF7, SLC12A6, SLC16A3, SLC20A2, SLC22A15, SLC25A26, SLC35E2B, SLC45A4, SLC51A, SLC5A4, SLC60A1, SLC67A1, SLC9D1, SLX4IP, SMAD4, SMARCA2, SMARCD1, SMCO3, SNAPC5, SNUPN, SNX1, SPATA31G1, SPEF2, SPI1, SPIDR, SPMIP2, SPMIP4, SPPL3, SPRED2, SRC, SREBF1, SREBF2, SRPK1, SSBP3, ST18, ST3GAL4, ST6GAL1, STARD3, STC2, STIMATE-MUSTN1, STX8, STXBP5, SWAP70, SYNDIG1, SZT2, TAOK3, TAP1, TBC1D16, TBC1D24, TBC1D5, TBCD, TCAP, TCF3, TDP1, TEAD1, THEMIS, TIMP2, TK1, TLE1, TLE3, TM4SF20, TMED10, TMEM109, TMEM123, TMEM204, TMEM207, TMEM217, TMEM88, TMIGD3, TMOD3, TMX1, TNFRSF1B, TNFSF12, TNFSF14, TNIP3, TNPO1, TNS1, TP63, TPCN2, TPD52, TPST1, TRABD, TRAF3, TRAF5, TRAPPC6A, TRERF1, TRIM27, TRIM38, TRIM39, TRIM62, TSPAN14, TTC32, TTC8, TVP23A, TVP23C-CDRT4, TXK, TYW1B, UACA, UAP1, UBAC2, UBASH3B, UBE2T, UIMC1, USP34, UTRN, VAMP1, VANGL1, VAV1, VDR, VEPH1, VGLL4, VMP1, VPREB1, VPS13D, VPS37B, VPS53, VRK2, WDFY1, WDR20, WDR25, WDR45B, WDR88, XRCC4, YAF2, YARS1, YEATS2, YWHAZ, ZBTB16, ZBTB2, ZC3HC1, ZDHHC3, ZEB2, ZFP36L1, ZFR, ZHX2, ZNF3, ZNF335, ZNF683, ZNF689, ZNF710, ZNF843, ZNF853, ZNRF2

Column: 13148_2021_1081_MOESM1_ESM.xlsx-ST30-Unnamed_1
Caption: the proportional WCCs of each sample, and the results were included as Additional file **1**  Additional file 1. Supplementary Tables
Genes (41): ADAMTS1, BATF, BCL11A, DCTN2, DNAH17, FSIP1, GPR171, IL23A, INHBE, IQCN, KIF17, KLF12, MAN1A1, MAPK8IP3, MIDEAS, MS4A1, MTHFD1L, MTURN, MYO1D, NEBL, NFIX, NR1H4, PDE8B, PLCXD2, RBMS1, RNF43, SART1, SETBP1, SLA2, SLC22A15, SLC25A26, SPIDR, SRC, STC2, THEMIS, TMEM123, TMEM217, TRIM62, TVP23C-CDRT4, UTRN, ZNF843

Column: 13148_2021_1081_MOESM1_ESM.xlsx-ST34-Unnamed_1
Caption: the proportional WCCs of each sample, and the results were included as Additional file **1**  Additional file 1. Supplementary Tables
Genes (6): CUX1, ITGAL, LY9, PBX1, RUNX3, SEPTIN9

Column: 13148_2021_1081_MOESM1_ESM.xlsx-ST35-Unnamed_1
Caption: the proportional WCCs of each sample, and the results were included as Additional file **1**  Additional file 1. Supplementary Tables
Genes (31): ADAMTS1, BATF, DCTN2, GPR171, IL23A, INHBE, IQCN, KIF17, KLF12, MAPK8IP3, MS4A1, MTHFD1L, MTURN, NEBL, NR1H4, PDE8B, RBMS1, RNF43, SART1, SETBP1, SLA2, SLC22A15, SPIDR, STC2, THEMIS, TMEM123, TMEM217, TRIM62, TVP23C-CDRT4, UTRN, ZNF843

Column: 13148_2021_1081_MOESM1_ESM.xlsx-ST37-Unnamed_1
Caption: the proportional WCCs of each sample, and the results were included as Additional file **1**  Additional file 1. Supplementary Tables
Genes (5): CUX1, FKBP5, PIM1, RUNX3, SEPTIN9

Column: 13148_2021_1081_MOESM1_ESM.xlsx-ST38-Supplementary_Table_ST38_eQTL_and_functional_results_for_top-ranked_differentially_methylated_genes
Caption: the proportional WCCs of each sample, and the results were included as Additional file **1**  Additional file 1. Supplementary Tables
Genes (15): ARID5B, CUX1, ELMO1, FKBP5, HDAC4, ITGAL, LY9, PBX1, PIM1, PRKAG2, PTPRN2, RUNX3, SEPTIN9, TAMM41, UPF3A
